Paper: PMC7125232
Source: Rummagene, which extracts columns of genes from supplementary tables. Genes are given as human symbols even where the study used another organism, and not in the table's order.

Column: 41419_2020_2382_MOESM7_ESM.docx-0-Gene_Abbreviation
Caption: vs. control shRNA. b Pathway analysis of significant shRNA changes yielded 226 genes within **1**  Supplemental Table 1
Genes (5): HSF1 HSPA9 HSPE1 HSPA1A HSP90AA1
